Source: Rummagene, which extracts columns of genes from supplementary tables. Genes are given as human symbols even where the study used another organism, and not in the table's order.

Genes (22): C12orf57, SUPT20H, MIEN1, PLAC8, TBL1XR1, POLR3F, BBS9, C3, C7, C9, POLR3H, CD82, POLR3E, NUCLEOLIN, C5, CNOT11, C4A, C2, POLR3G, C6, CKLF, CDK5RAP1
Column: ANE-146-643-s001.docx-0-Patient
Caption: with less common NOTCH3 variants in Finland are presented in more detail in Table **S1**  Table S1  Click here for additional data file

Paper: PMC9825900
